Source: Rummagene, which extracts columns of genes from supplementary tables. Genes are given as human symbols even where the study used another organism, and not in the table's order.

Genes (25): ADM, ARNT, ARNT2, ATP1B1, BHLHE40, EDN1, EGLN2, EPAS1, GAPDH, HIF1A, HIF3A, HILPDA, HMOX1, ING4, MB, MT3, MTOR, NOTCH1, PIK3CA, PRKAA2, PTEN, SLC2A8, SOD3, TGFBR2, TP53
Column: DataSheet1.pdf-2-Gene

Paper: PMC12515882
